Paper: PMC8083585
Source: Rummagene, which extracts columns of genes from supplementary tables. Genes are given as human symbols even where the study used another organism, and not in the table's order.

Column: ofab156_suppl_supplementary_appendix.docx-5-Unnamed_1
Caption: Factor 45-Plex Human ProcartaPlex Panel 1 (Thermo Fisher Scientific, Waltham, MA) (full details in **Supplementary Methods**)  Click here for additional data file
Genes (24): BDNF, CCL2, CCL5, CXCL10, EGF, FGF2, HGF, IL10, IL13, IL15, IL17A, IL18, IL1B, IL2, IL22, IL27, IL31, IL4, IL5, IL6, IL9, KITLG, LIF, VEGFD
